Gene lists read by software from the paper's tables and supplementary files (Rummagene). Names were converted to human gene symbols, whatever the organism studied; row order is not kept.

Genes (352): AARS1, AASS, ABHD14B, ABHD3, ACAA1, ACACB, ACSF3, ACSS2, ACTN1, ADAM22, ADGRB2, AGTPBP1, AHCYL1, ANKRD13A, ANKS6, ANO9, ANTXR1, APEH, ARHGAP44, ARNT, ASAP2, ASAP3, ASH2L, ASIC1, ATG16L2, ATG7, ATP2B4, ATP7A, BBIP1, BBS2, BLTP2, BMAL2, BRD9, C12orf56, C15orf40, C15orf62, C21orf58, C5orf34, CALCOCO1, CARMIL1, CBARP, CCDC13, CCDC136, CCDC57, CCDC81, CCNH, CCNP, CCS, CDC45, CENPK, CENPM, CENPU, CEP44, CFAP119, CFAP91, CGN, CHTF18, CIT, CLK4, CLN5, CLSTN3, CLTCL1, COPB2, CRELD1, CRISPLD1, CRTC1, CYP27B1, CYP4V2, CZIB, DCAF4L1, DDHD2, DHFR2, DHRS1, DHRS11, DIMT1, DMAC2L, DMC1, DMXL2, DNAJC10, DNAJC2, DNMT1, DPAGT1, DRC10, EAF2, EARS2, ECT2, EDEM1, EEF2K, EFCAB11, EIF2B5, EML2, EML3, ENOX2, EPHX2, ERBB3, ERMAP, ERO1B, EXOSC7, EZH2, FAM114A1, FAM114A2, FANCI, FBLIM1, FBXL2, FDXR, FLNB, GABRA1, GABRA3, GALK1, GALNS, GALT, GBA2, GHDC, GK5, GLS2, GMCL1, GNG7, GNPDA2, GOLT1A, GSAP, GSS, GUCA1B, GYS1, HACL2, HDAC5, HEATR3, HEMK1, HERC1, HERC3, HERPUD1, HEXD, HLCS, HSD17B8, HYOU1, IFT140, IFT172, IFT20, ILK, IRAK4, ITGA2, ITGA3, JAK1, KANK3, KIF20B, KIF2A, KIF5A, KIF5C, KLRG2, LGMN, LMAN2L, LPCAT3, LRATD1, LRRC37A3, LRRC45, LRRC61, LUC7L, MAN2A1, MAPK15, ME2, MEGF6, METTL27, MIB2, MIGA1, MISO1, MITD1, MKS1, MOCOS, MORN1, MOSPD2, MRRF, MTHFD2L, MTM1, MTMR10, MYO19, MYO1A, MYO1C, NBEAL2, NCAPD2, NCAPD3, NCBP1, NDUFAF5, NFATC2IP, NGLY1, NHLRC3, NICN1, NID1, NIT2, NME5, NMRK1, NOXA1, NREP, NRTN, NSMCE4A, NSUN2, NTAQ1, NUP43, NUP54, OBSL1, OGG1, OTUD6B, OVGP1, P3H1, PABPC1L, PAFAH2, PAN2, PAQR6, PC, PDE4B, PDE6B, PEX1, PEX3, PGLS, PHF7, PHKA2, PHYKPL, PIGV, PIGZ, PITPNM1, PLA2G4F, PLA2G7, PLD2, PLEKHA6, PLGRKT, PLPP5, POLA1, POTEF, PPM1M, PPOX, PRPF39, PRPF40B, PRR15L, PRTG, PRUNE2, PSMD2, PTBP2, PYCR2, PYROXD1, QTGAL, RAB15, RAB26, RAB3GAP2, RABGAP1L, RALGPS1, RBBP9, RBM39, RBM45, RDM1, RENBP, REPS1, REXO2, REXO5, RIGI, RNF123, RNF170, RPS6KA5, RRAGB, RRM2, RSRP1, RTCA, RUSF1, SARDH, SAT1, SDAD1, SEL1L3, SETD4, SF1, SFI1, SFXN2, SHMT1, SLC13A3, SLC15A4, SLC25A13, SLC33A1, SLC44A2, SLC7A11, SMARCC2, SMNDC1, SNX32, SOSTDC1, SPATA18, SPPL2B, SRBD1, SRP72, SSX3, ST3GAL3, STAT1, STAT2, STMN4, SULT1A1, SYCE2, SYTL4, TAMM41, TARBP1, TARS2, TARS3, TBC1D10B, TBC1D31, TCEA2, TCN2, THEM4, TLE6, TMEM116, TMEM131, TMEM143, TMEM144, TMEM223, TMEM234, TMEM62, TMEM63C, TMEM67, TMEM80, TMEM87B, TMTC4, TOMM34, TOP2A, TRAF6, TRANK1, TRAPPC4, TRIM66, TRMT2B, TRMT61B, TRMU, TST, TTC12, TTC31, TTC6, TYMS, TYRO3, UACA, UBXN8, UCP2, UGGT2, UTP4, UTP6, VLDLR, VWA5B2, WASHC2C, WDR31, WIPI1, WNT2, XPC, ZC3H7A, ZDHHC16, ZFYVE16, ZNF229, ZNF544, ZNF577, ZNF610, ZNF676, ZNF77, ZNG1F, ZSCAN5A
Column: 13046_2024_2986_MOESM3_ESM.xlsx-Supp_Table_S3-Unnamed_1

Genes (1689): AAAS, AAGAB, AAK1, ABCA2, ABCA7, ABCC10, ABCC5, ABCD4, ABCF3, ABHD11, ABHD3, ABI2, ACAA1, ACACA, ACAD8, ACADM, ACBD5, ACOX1, ACSF3, ACSL1, ACTMAP, ACVR1B, ADAM10, ADAMTS13, ADARB1, ADAT1, ADD1, ADD3, ADGRG6, ADGRL1, ADGRL2, ADNP, ADSL, AEBP2, AEN, AFF3, AGAP1, AGAP3, AGFG1, AGK, AGO3, AGRN, AGTRAP, AHCYL1, AIMP2, AIP, AK2, AKAP8L, AKAP9, AKIP1, AKR1C2, ALAS1, ALDH16A1, ALDH3A2, ALDOA, ALG13, ALPK3, AMD1, ANAPC1, ANAPC5, ANAPC7, ANGEL2, ANK3, ANKLE2, ANKRD10, ANKRD11, ANKRD13A, ANKRD13B, ANKRD13D, ANKRD28, ANKZF1, ANO6, AP3D1, AP4B1, APC, APEH, APEX2, APH1A, API5, APMAP, APPL1, APRT, ARAF, ARB2A, ARFGAP2, ARFGEF1, ARFIP1, ARFIP2, ARFRP1, ARHGAP12, ARHGAP33, ARHGDIA, ARHGEF10, ARHGEF11, ARHGEF37, ARID1A, ARIH2, ARL1, ARMC10, ARMC8, ARMC9, ARRB1, ARRB2, ARRDC2, ARSD, ASAH1, ASAP2, ASCC2, ASH2L, ASXL1, ATAD1, ATAD2, ATAD3B, ATAT1, ATF5, ATG13, ATP1B3, ATP5F1A, ATP5IF1, ATP5MC1, ATP5MC2, ATP5PD, ATP6AP2, ATP6V1A, ATP6V1H, ATPAF2, ATRX, ATXN2, ATXN2L, ATXN7L3, AUH, AUP1, AURKA, AURKAIP1, AURKB, AUTS2, B3GALNT2, B4GALT3, BABAM2, BAG6, BAHCC1, BAIAP2, BAIAP2L2, BAP1, BAX, BCCIP, BCKDK, BCL2L12, BCL2L13, BCOR, BDP1, BECN1, BICDL1, BICDL2, BIRC5, BLOC1S6, BLTP1, BLTP2, BLZF1, BORA, BPTF, BRD8, BROX, BRPF3, BSG, BTAF1, BTBD3, BTF3L4, BTG3, BUB3, BZW1, C11orf24, C11orf58, C14orf93, C19orf12, C19orf25, C1orf56, C20orf96, C2CD3, C2CD5, C2orf68, C2orf76, C5orf15, C6orf89, C8orf33, CACNA2D1, CAD, CALR, CALU, CAMK2D, CAMKK2, CAMTA1, CANT1, CAP1, CARD8, CARS2, CASK, CASKIN1, CASP2, CASP9, CAST, CBLB, CBLL1, CBR1, CCDC125, CCDC14, CCDC163, CCDC24, CCDC25, CCDC47, CCDC50, CCDC57, CCDC66, CCDC77, CCDC90B, CCDC91, CCNB1, CCNG1, CCNH, CCNJ, CCNL2, CCNQ, CCP110, CCT5, CCT6A, CD320, CD44, CD46, CDC25B, CDC25C, CDC42SE1, CDC45, CDCA2, CDCA3, CDCA5, CDH3, CDK10, CDK17, CDK2, CDK20, CDK5RAP1, CDKN3, CEBPZOS, CELF1, CELSR3, CENPE, CENPU, CEP164, CEP192, CEP43, CEP57L1, CEP63, CEP70, CEP78, CEP83, CEP97, CERS2, CERS5, CES2, CFAP44, CFAP69, CFLAR, CHCHD4, CHD1L, CHD4, CHEK1, CHEK2, CHFR, CHLSN, CHMP1A, CHPT1, CIAO3, CIB1, CLASP2, CLDN12, CLDND1, CLINT1, CLIP2, CLK2, CLK4, CLN3, CLN6, CMC2, CMPK1, CMTM7, CNKSR2, CNN3, CNOT1, CNOT7, CNOT9, CNPY2, COA1, COASY, COBL, COG5, COMMD6, COMT, COMTD1, COPS3, COPS7B, COQ2, COQ4, COQ6, COQ8A, COQ9, COX14, COX15, COX4I1, CPSF2, CREB3L4, CRELD2, CREM, CROT, CRTC2, CRYZ, CSAD, CSDE1, CSNK1G3, CSPP1, CSTF3, CTC1, CTNNAL1, CTNNB1, CTNNBIP1, CTR9, CUL4A, CUL5, CXXC1, CXorf38, CYB5A, CYB5D1, CYBC1, CYC1, CYREN, CYTH2, DAG1, DALRD3, DAP3, DARS2, DAZAP1, DBF4B, DCAF1, DCAF11, DCAF6, DCLRE1C, DCTN3, DCTN4, DCUN1D2, DCUN1D4, DCXR, DDHD1, DDR1, DDX11, DDX3X, DDX5, DDX56, DEK, DELE1, DEMA1, DENND10, DENND4B, DENND4C, DENND6A, DEPDC5, DERL3, DESI2, DFFA, DGCR2, DGKQ, DGUOK, DHFR, DHRS2, DHRS4L2, DHX30, DHX33, DHX38, DICER1, DIS3L, DLD, DMAP1, DMPK, DMXL1, DNAAF5, DNAJB12, DNAJB2, DNAJB6, DNAJC2, DNAJC22, DNAJC5, DNALI1, DNASE2, DNM1L, DNMT1, DOCK1, DOP1A, DOT1L, DPAGT1, DPF2, DPH2, DPH7, DPM1, DPP7, DRC4, DRG2, DSN1, DTNBP1, DTYMK, DUSP16, DXO, DYNC1LI2, DYNLL1, DYNLT1, DYRK4, E2F6, E2F7, EAF1, EBPL, ECI1, ECT2, EDC3, EDC4, EDRF1, EED, EHBP1, EHMT1, EHMT2, EI24, EIF1AD, EIF2AK4, EIF2B4, EIF2D, EIF3D, EIF3E, EIF3K, EIF4E2, EIF4H, ELAC2, ELMO3, ELMOD3, ELOVL1, ELP1, ELP2, ELP3, ELP5, EMC1, EML2, EMSY, ENAH, ENKD1, ENO1, ENOSF1, ENTPD4, ENTPD6, ENTREP3, ENY2, EP400, EPB41, EPHB4, EPHX2, EPN2, ERBB2, ERBB3, ERC1, ERCC8, ERICH1, ERLEC1, ESPL1, ESRP1, ETF1, ETV1, EVA1C, EWSR1, EXD2, EXD3, EXOC6, EXOC7, EXOSC10, EXOSC8, EXOSC9, EXTL2, EZH2, F3, FAH, FAIM, FAM120C, FAM135A, FAM149B1, FAM161A, FAM216A, FAM219B, FAM3A, FAN1, FANCI, FANCL, FARSB, FASTK, FASTKD4, FBRSL1, FBXL12, FBXL16, FBXL6, FBXO25, FBXO7, FBXW11, FBXW2, FBXW5, FDPS, FEZ2, FGFR1, FGFR1OP2, FGFR3, FIGNL1, FIP1L1, FIRRM, FKBP11, FLAD1, FLOT1, FLOT2, FLRT2, FMR1, FN1, FNBP1, FNBP1L, FOLH1, FOXM1, FOXRED1, FPGS, FRMD8, FRY, FRYL, FTSJ1, FUS, FZD6, GABPB2, GALNT10, GALT, GAMT, GANAB, GAS2L1, GATAD2A, GBA2, GCDH, GCFC2, GCH1, GCLC, GCN1, GCNT1, GEMIN2, GEMIN6, GFM1, GGPS1, GIN1, GINS3, GIT2, GK, GLB1L, GLMN, GLMP, GLT8D1, GLUL, GLYATL1, GMPPB, GMPR2, GNAI2, GOPC, GOSR2, GPALPP1, GPATCH2, GPATCH4, GPBP1, GPS1, GPSM1, GRAMD1A, GRHPR, GRTP1, GSDMD, GSE1, GSK3B, GSS, GSTK1, GSTO2, GTF2A1, GTF2I, GTF3A, GTPBP10, GTPBP3, GYS1, HACE1, HARS2, HAUS5, HDAC1, HDAC2, HDAC3, HDDC3, HDLBP, HEATR1, HEATR3, HELLS, HEMK1, HGF, HINFP, HIPK3, HLCS, HM13, HMG20B, HMGB1, HMGCS1, HMGXB4, HMMR, HNRNPA2B1, HNRNPAB, HNRNPH1, HNRNPL, HNRNPUL1, HOPX, HP1BP3, HPS1, HROB, HSPA14, HSPD1, HSPH1, HUS1, HYCC1, HYOU1, IARS1, ICA1, IDH3G, IDI1, IDS, IFNLR1, IFT122, IFT27, IFT46, IFT88, IFTAP, IGF2BP3, IKBKE, IL17RA, IL17RB, IL17RC, IL6ST, ILF3, ILK, ILRUN, IMMP1L, INF2, ING4, INO80C, INO80E, INPP4A, INPP5J, INPPL1, INSR, INTS10, INTS13, INTS3, INVS, IP6K2, IPO13, IPO9, IQCC, IQGAP3, IQSEC2, IRF2BP2, IRF3, IRX3, ISCU, ISOC2, IST1, ITCH, ITFG2, ITGB1BP1, ITGB5, ITSN1, IVD, JAG2, JKAMP, JMJD4, KANK1, KANSL3, KATNAL2, KATNBL1, KCNQ5, KCTD17, KCTD3, KDM1B, KDM2B, KDM5A, KDM6A, KIAA0930, KIAA1191, KIF12, KIF13A, KIF16B, KIF1A, KIF1B, KIF20A, KIF21A, KIF23, KIFC1, KLHDC10, KLHDC3, KLHL12, KNL1, KNSTRN, KREMEN2, KTN1, LARP1B, LARP4, LARP7, LARS1, LBR, LCMT1, LEF1, LENG8, LEPROTL1, LETMD1, LIAS, LIMCH1, LIN7A, LLGL2, LMAN2L, LMBR1, LMBR1L, LMNA, LMO7, LONP1, LONP2, LOXL3, LRP8, LRRC61, LRRFIP2, LSM6, LSM8, LTBP4, LUC7L, LUC7L3, MAD2L1, MAF1, MAGEA1, MAGEA6, MAGED1, MAOA, MAP2, MAP3K9, MAP4, MAP4K4, MAP7, MAPDA, MAPK8, MAPK8IP1, MAPKAP1, MAPKAPK2, MARCHF7, MARVELD2, MAST2, MAT2A, MAX, MAZ, MBD1, MBD4, MBIP, MBTPS2, MCM3, MCM3AP, MCM4, MCM5, MCRIP2, MEAF6, MECR, MED11, MED12, MED14, MED16, MED6, MED8, MEF2D, MELK, MEST, METAP2, METTL13, METTL16, METTL17, METTL22, METTL23, METTL25B, METTL2B, METTL3, METTL4, METTL5, METTL6, MFN1, MGME1, MIER1, MIF4GD, MIMS1, MINK1, MINPP1, MIS12, MIS18BP1, MKI67, MKNK2, MLF1, MLF2, MLH1, MLH3, MLLT10, MLPH, MLST8, MLXIP, MMAB, MMS19, MMS22L, MOK, MON2, MORF4L1, MORF4L2, MPDU1, MPHOSPH9, MPI, MPP3, MPPE1, MPRIP, MRFAP1L1, MRI1, MRM2, MRPL18, MRPL33, MRPL4, MRPL43, MRPL49, MRPL52, MRPS11, MRPS18A, MRPS7, MRRF, MRTO4, MTCH1, MTERF4, MTFR1L, MTG1, MTHFD2L, MTMR11, MTMR12, MTMR14, MTR, MTRR, MTURN, MTX3, MUS81, MXD3, MXI1, MYB, MYG1, MYL6B, MYNN, MYO18A, MYO19, MYO5C, MYO9A, MYORG, N4BP2L2, NAA60, NAAA, NAE1, NAGK, NAMPT, NAP1L1, NAP1L4, NAPB, NAPRT, NARF, NAT10, NAXD, NAXE, NBPF1, NBR1, NCAPD2, NCAPD3, NCAPG, NCAPG2, NCBP2, NCOA4, NCOR1, NCOR2, NDC1, NDC80, NDFIP2, NDOR1, NDUFA10, NDUFA2, NDUFA5, NDUFAF5, NDUFAF6, NDUFAF7, NDUFC1, NDUFS7, NEK9, NEMP1, NEO1, NEU3, NFE2L1, NFIX, NFKBIB, NFRKB, NGLY1, NIBAN2, NIF3L1, NIPA2, NISCH, NIT1, NIT2, NKIRAS2, NKTR, NLRX1, NME6, NMRAL1, NMRK1, NOA1, NONO, NOP56, NOS3, NOTCH3, NPM2, NPRL3, NPTN, NQO2, NRP1, NSA2, NSD2, NSL1, NSMCE2, NSMCE4A, NSRP1, NSUN2, NT5C2, NT5C3A, NTAN1, NTAQ1, NUBP2, NUMA1, NUMB, NUP205, NUP214, NUP37, NUP50, NUP54, NUP85, NUSAP1, NUTF2, NVL, OBSCN, OCIAD1, OCRL, ODF2, ODR4, OGT, OLA1, OSBPL3, OSGEP, OXR1, P2RX4, P3H4, PABPC1, PABPC1L, PABPC4, PACRGL, PACSIN2, PAK4, PAN2, PAPOLA, PAPOLG, PAQR4, PARD3, PARL, PARPBP, PASK, PATJ, PATL1, PATZ1, PAXIP1, PAXX, PBX2, PCDH7, PCID2, PCM1, PCNA, PCNX4, PCSK7, PDAP1, PDCD2, PDCD6IP, PDHA1, PDLIM2, PEA15, PELI3, PFKFB2, PFKM, PGAP2, PGM3, PHB2, PHF10, PHF14, PHF19, PHF20L1, PHF6, PHIP, PHKG2, PHTF2, PI4KB, PIAS2, PIAS3, PIF1, PIGG, PIGK, PIGU, PIK3IP1, PIMREG, PITPNB, PITRM1, PKIB, PKMYT1, PLA2G12A, PLBD2, PLEKHA6, PLEKHB2, PLEKHG3, PLOD2, PLPP5, PLTP, PLXNB1, PMM2, PMS2, PNISR, PNKP, PNPLA6, PNPO, POFUT4, POLB, POLE2, POLL, POLR1B, POLR1H, POLR2A, POLR2E, POLR2G, POLR2I, POLR3GL, POLR3H, POM121, POM121C, POMT1, PON2, POP5, PPA2, PPARGC1B, PPCDC, PPFIA1, PPFIA3, PPHLN1, PPIA, PPIL2, PPIP5K2, PPM1A, PPM1B, PPP1CC, PPP1R12B, PPP1R21, PPP1R35, PPP1R7, PPP4C, PPP4R1, PPP4R2, PPP4R3B, PPP5C, PPP6R1, PPP6R2, PPP6R3, PPT1, PPWD1, PRC1, PRCC, PRDM2, PRDX3, PRICKLE3, PRKAA1, PRKACA, PRKAG2, PRKAR1A, PRKAR2A, PRMT1, PRMT2, PRMT7, PROS1, PRP4K, PRPF38B, PRPF39, PRPF8, PRPSAP2, PRRC2B, PRRC2C, PRRG4, PRSS16, PSIP1, PSMA4, PSMA5, PSMC5, PSMD1, PSMD11, PSMD13, PSMD2, PSMD3, PSMD5, PSMD6, PSMD9, PTAR1, PTBP1, PTGES3, PTK2, PTPA, PTPN18, PTPN3, PTPN6, PTTG1, PUF60, PVR, PWWP2A, PXN, PYCR2, QTRT2, R3HDM1, RAB11FIP1, RAB11FIP4, RAB17, RAB1A, RAB3IP, RAB5C, RABGGTA, RABL2B, RAC1, RACGAP1, RACK1, RAD51AP1, RAD51C, RAD52, RALBP1, RANBP10, RANBP3, RANGRF, RAP1GAP2, RAP1GDS1, RAPGEF2, RARG, RBBP7, RBBP9, RBIS, RBM23, RBM3, RBM38, RBM39, RBM8A, RBMS2, RCC2, RCOR3, RDH11, RECQL4, REPIN1, REPS1, RER1, REV1, RFC4, RFC5, RGP1, RHBDD1, RHOT1, RHOT2, RIBC2, RIMS2, RIPK1, RIPK2, RMND5B, RNF130, RNF14, RNF146, RNF157, RNF167, RNF7, RNMT, RPA2, RPAIN, RPL10, RPL11, RPL13, RPL18, RPL24, RPL28, RPL30, RPL31, RPL41, RPL7L1, RPLP0, RPLP1, RPLP2, RPN2, RPP30, RPRD1A, RPS21, RPS27A, RPS3, RPS6KC1, RPSA, RPUSD3, RRP7A, RSAD1, RSRP1, RTF2, RTKN, RUFY3, RUSC1, RUSF1, RUVBL2, RWDD4, SACK1H, SAE1, SAFB2, SAMD4B, SAP30BP, SAR1B, SCAF11, SCAMP5, SCARB1, SCG3, SCMH1, SCN8A, SCRIB, SCUBE2, SDCCAG8, SDHA, SDHC, SEC11A, SEC13, SECISBP2, SECISBP2L, SELENOM, SELENON, SELENOS, SEMA3C, SEMA4A, SEMA6A, SENP5, SEPTIN7, SERPINB1, SETD2, SETD4, SETD5, SF1, SFI1, SGCE, SGSH, SH3BP2, SH3GLB2, SH3YL1, SHARPIN, SHISA5, SHKBP1, SHPRH, SIGIRR, SIGMAR1, SIM2, SINHCAF, SIPA1L1, SKA2, SKIC8, SLC10A7, SLC11A2, SLC12A9, SLC25A1, SLC25A11, SLC25A14, SLC25A16, SLC25A29, SLC25A3, SLC25A36, SLC26A11, SLC30A7, SLC33A1, SLC35A2, SLC35B3, SLC35D4, SLC35H1, SLC37A3, SLC37A4, SLC38A1, SLC38A10, SLC39A3, SLC39A4, SLC39A6, SLC39A8, SLC44A2, SLC47A1, SLC4A2, SLC6A6, SLC6A8, SLC7A6, SLC9B2, SLCO4A1, SLMAP, SMAD9, SMARCA1, SMARCA2, SMARCA4, SMARCAL1, SMCHD1, SMG7, SMG9, SMIM29, SMPD4, SMPDL3A, SMTN, SMU1, SNAP25, SNAP91, SNRNP40, SNRPA1, SNRPB, SNX1, SNX13, SNX14, SNX17, SNX25, SNX5, SOAT1, SON, SORBS1, SORBS2, SORBS3, SPATA33, SPDEF, SPG7, SPIN1, SPIRE2, SPOP, SPR, SQLE, SQSTM1, SREBF1, SREBF2, SRGAP1, SRP14, SRP54, SRP9, SRPK2, SRPRA, SRRM2, SRSF10, SRSF11, SS18, SSBP2, SSBP3, SSBP4, SSR4, SSX3, ST6GALNAC6, STAG2, STAMBP, STARD4, STAT2, STAU1, STAU2, STEAP1, STEAP2, STIP1, STK16, STMP1, STOML2, STRADA, STRAP, STRBP, STRN3, STX2, STX3, STXBP2, SUCLA2, SUCO, SUGP1, SUGP2, SUGT1, SUOX, SUPT20H, SURF4, SYK, SYNRG, SYTL1, SYTL2, TACC3, TAF1C, TAF1D, TAOK3, TARBP2, TARDBP, TARP, TASOR, TASOR2, TATDN3, TBC1D10B, TBC1D14, TBC1D20, TBC1D22A, TBC1D23, TBC1D5, TBCEL, TBL2, TCEA2, TCEA3, TCERG1, TCF3, TCP1, TCTN3, TDP1, TEDC2, TEX30, TFDP1, TFG, THAP12, THAP7, THEM4, THOC1, THOC5, THOC6, THRB, THUMPD2, THYN1, TIA1, TIAL1, TIMCC, TIMM23B, TIMM50, TINF2, TJP2, TKFC, TKT, TLCD3A, TLDC2, TM2D1, TMBIM1, TMCO4, TMED4, TMEFF2, TMEM106C, TMEM11, TMEM116, TMEM120A, TMEM126B, TMEM138, TMEM147, TMEM161B, TMEM167B, TMEM168, TMEM186, TMEM218, TMEM234, TMEM245, TMEM25, TMEM250, TMEM260, TMEM39B, TMEM62, TMEM69, TMEM98, TMEM9B, TMPO, TMUB2, TNC, TNFRSF1A, TNIP1, TNIP2, TNK2, TNPO1, TNPO2, TNPO3, TNRC6A, TOE1, TOM1L1, TOMM40L, TOMM70, TOP2B, TOP3A, TP53I11, TP53INP1, TPCN2, TPD52L1, TPGS2, TPM1, TPM3, TPP2, TPT1, TRABD, TRADD, TRAP1, TRAPPC1, TRAPPC12, TRAPPC3, TRAPPC4, TRIM27, TRIM3, TRIM33, TRIM35, TRIM41, TRIM5, TRIM65, TRIT1, TRMT11, TRMT112, TRMT13, TRMU, TRNT1, TROAP, TRPT1, TRRAP, TSEN2, TSLIG1, TSLIG2, TSLIG3C, TSPAN17, TSPAN3, TTC13, TTC17, TTC3, TTC31, TTI1, TTL, TTLL4, TTLL5, TUBB3, TUBB6, TUBGCP2, TUBGCP4, TXNL4A, TXNRD1, TYMS, TYRO3, UBA1, UBA2, UBA5, UBE2H, UBE2I, UBE2M, UBE2Q1, UBE2Z, UBE3A, UBE3B, UBIAD1, UBL4A, UBP1, UBQLN1, UBXN1, UCK1, UFM1, UIMC1, UMPS, UNC119, UNC50, UQCC1, UQCRC2, UROD, USE1, USF2, USP16, USP19, USP34, USP37, USP39, USP54, USP7, USPL1, UTP15, VCF1, VCF2, VCP, VDAC3, VEZT, VHL, VKORC1L1, VPS13B, VPS13D, VPS26A, VPS26C, VPS45, VRK2, VRK3, VSIG10, WASF3, WASHC4, WASHC5, WBP2, WDR11, WDR17, WDR24, WDR27, WDR43, WDR48, WDR74, WDR75, WDR83OS, WDR90, WIPF2, WNK1, WNT10B, WRAP73, WSB1, WSB2, WWP2, XPC, XPNPEP1, XRCC1, XRCC3, XYLB, YAP1, YBX1, YDJC, YIF1A, YME1L1, YTHDF3, ZBTB45, ZC3H11A, ZC3H14, ZC3H15, ZC3H18, ZDBF2, ZDHHC14, ZDHHC16, ZDHHC20, ZDHHC21, ZDHHC23, ZDHHC3, ZDHHC4, ZFP62, ZFYVE16, ZFYVE21, ZFYVE26, ZKSCAN3, ZMAT5, ZMIZ1, ZMYM1, ZMYM2, ZMYND11, ZMYND8, ZNF107, ZNF121, ZNF134, ZNF141, ZNF189, ZNF195, ZNF2, ZNF200, ZNF207, ZNF215, ZNF248, ZNF254, ZNF256, ZNF266, ZNF276, ZNF317, ZNF322, ZNF329, ZNF383, ZNF384, ZNF41, ZNF44, ZNF462, ZNF496, ZNF544, ZNF550, ZNF615, ZNF618, ZNF678, ZNF691, ZNF692, ZNF706, ZNF714, ZNF740, ZNF772, ZNF789, ZNF91, ZRANB2, ZSCAN25, ZSCAN26, ZSWIM7, ZXDC
Column: 13046_2024_2986_MOESM3_ESM.xlsx-Supp_Table_S4-Unnamed_1

Paper: PMC10898177 (part 1 of 3)
